Gene lists read by software from the paper's tables and supplementary files (Rummagene). Names were converted to human gene symbols, whatever the organism studied; row order is not kept.

Genes (6): SLC22A1 SLC22A2 SLC22A3 SLC29A4 SLC47A1 SLC47A2
Column: v1.xml-Table_1-Gene

Paper: PMC5293005
